Gene lists read by software from the paper's tables and supplementary files (Rummagene). Names were converted to human gene symbols, whatever the organism studied; row order is not kept.

Genes (1097): RNPC3, VPS72, SSRP1, RBM47, RBBP7, LARP4B, PPP1R9A, BRCA1, FMR1, METTL17, RAD51, UBN2, ZRSR2, KMT5C, NSUN6, MBD3, DDHD2, ANKS3, SETD5, DUS3L, CSDC2, CSTF2, DDX53, TP63, KDM4E, HNRNPA2B1, ANKS1B, ZC3H14, BRPF1, SIN3B, KMT5B, PHIP, PNPT1, SFMBT2, CCAR1, RBMY1D, RNF113B, RBM41, SETD6, ZC3H12B, KIF24, ASXL1, FUBP1, CPEB3, NPM1, SNRPD1, ZRANB2, HSPBAP1, UNKL, MKRN2, HNRNPD, RBM3, SRRM2, CECR2, SYNJ1, FXR1, ZBTB33, CDK19, AFF1, HDAC9, HDLBP, PPFIBP1, TDRD3, SS18, ORC1, SYNCRIP, KDM5C, H1-6, HDAC6, ESRP1, PAN3, MBNL2, SF1, DZIP3, ALKBH8, HNRNPL, ZC3HAV1L, FKBP1A, RBMX, PRMT5, THUMPD2, MED12, SMC1B, ETFBKMT, ZNF74, LENG9, ATF7IP, STK31, DGKD, PCGF6, PSIP1, PCBP4, SRRT, PRKDC, ELP3, LSM2, METTL9, PCBP1, NOL8, SAMD8, PHF2, IGF2BP3, CUL3, PRMT1, KDM5B, HMGB1, LEMD3, RBM17, LSM11, SMARCC2, JARID2, SAMD12, TET1, HDGFL1, MYEF2, RBM18, METTL23, BACC1, SAMD4B, ZFR2, PPFIBP2, EP300, KDM6B, ZBTB38, YBX2, PHF13, STARD13, PADI3, NCOA6, NPM3, RBM10, RBMY1J, CHD2, BPTF, PRDM16, ALKBH2, CDYL, AURKA, CDK9, HNRNPC, MED12L, SAMD3, PPARGC1A, ASF1B, PHF20L1, PRDM6, H2AX, SIRT1, DNAJC17, ESRP2, PABPC4, HMGA1, TLR2, PLOD2, HTATSF1, PHF6, CSDE1, MARF1, SAMD11, KMT2E, ANKHD1, RBPMS, ALKBH4, METTL5, RBM45, KAT6A, EHMT2, BRMS1, BMI1, RRP7A, ZNF239, KDM5D, PHC2, EPHA6, SNRPG, HDAC8, MSH6, LSM7, HNRNPH1, NEIL2, MATR3, DAXX, PHF8, YTHDC2, U2AF1L4, CNKSR2, PTBP2, PIWIL1, RBM7, DROSHA, MSL3, SETD1B, ZNF408, CHD1L, POLR2G, SLTM, ING5, LSM3, TNKS2, CHD6, IDH2, U2AF1, CNOT4, DNMT3B, HCFC1, CENPA, WTAP, BRD10, PPFIA2, H1-8, BRDT, VIRMA, TDRD9, SFPQ, NIP7, BBOX1, BFAR, CBX3, MPG, DKC1, CBX1, RPS6KA3, RBM19, DIDO1, RBM26, THUMPD1, DND1, L3MBTL1, MUTYH, PADI4, BRD7, KHDRBS2, PRDM13, PHF21B, PHF19, CPSF4L, PADI1, PRDM15, MED15, PARP12, EGLN2, STIM2, CBX6, SIRT5, IPO4, SFMBT1, SAMD7, RPA3, NCBP2, PRKAA2, RING1, UTY, GTF2H1, MSI1, SNRPB, RBBP4, DMAP1, PARP10, UHRF2, KHDRBS3, USP17L5, YY2, MCM3AP, RSF1, CTCF, MBD1, PAF1, EPHA4, RBM15, ARAP1, RBM38, HELZ, SMN1, EPHA7, CHD5, SNRNP35, HSP90AA1, YY1, DAZAP1, SMARCA1, L3MBTL3, BCL11B, HNRNPF, ACTL6A, UBE2E1, NPM2, EPHB2, EEF1G, PABPC5, SATB1, RBM4B, MED22, TDRD12, PRMT3, G2E3, RBMY1F, LSM5, SS18L1, ZC3H10, NTMT1, JADE2, ARID2, ARID1B, ZCRB1, PCGF5, PARP2, RBMXL3, PNO1, PHF14, WDR11, SAMD14, BTAF1, NEIL3, SNRPE, NEIL1, ACTL6B, LSM4, SIRT7, DDX43, SND1, EIF4B, BRPF3, YTHDF2, PPARGC1B, DPF2, RAD21, PAPSS2, SMNDC1, JMJD7-PLA2G4B, SP110, HNRNPCL1, ZC3H7A, PCGF2, KAT8, TDRD1, MKRN1, BRWD3, METTL25B, CASKIN2, OGFOD1, GRSF1, DNMT1, SUPT6H, MED10, SLBP, PAK1, ELP4, KDM1A, CDK13, WDR5, HDAC10, AFF4, MECP2, ERCC6, ZC3H8, SMARCA2, CPSF6, LSM6, RAD54B, MCM6, SMARCAD1, EMSY, PYGO2, BRD2, ANKS6, HDGFL3, PPP1R10, TRA2A, LARP7, CABIN1, EPHB3, CPEB2, MED1, TRA2B, UHRF1, PSPC1, TET3, RNF217, MEX3D, RNF20, HNRNPK, MLLT10, TRMT1, TCEA1, NASP, PRMT7, CBX4, USH1G, PBRM1, KDM1B, SCML1, SAMHD1, SHPRH, ASH2L, POLDIP3, SMARCE1, SART3, RNF17, TRIM28, PLOD3, BRCA2, SET, APTX, RAP1A, EGLN1, SMUG1, INPPL1, UHMK1, POLE3, PWWP2B, ZCWPW2, JMJD1C, PRR3, BAZ1B, H2AB3, RBM28, SNRPA, GADD45B, FBXW7, MPHOSPH8, ASCC1, SMARCD2, LRSAM1, RBM43, SEC23IP, CBX5, MEX3A, CUL4B, MED24, RAVER2, IREB2, DGKH, UBE2A, MKRN3, FKBP2, UBE2I, NAP1L3, ARID1A, CDY2A, OGT, SAFB, ELAVL2, LBR, ZMYND8, USP51, PABPC1L2A, SAMD4A, ACIN1, CHAF1A, PHF11, TIA1, SAMD9L, SF3B3, MED11, ZC3H11A, METTL6, CPEB4, P3H2, HDAC4, RNPS1, RAP1B, TCF20, NAP1L4, HDAC5, TRDMT1, HMGA2, USP27X, ALKBH1, TUT1, A1CF, PRDM9, PRDM5, VCPKMT, TRIM24, PABPC1, MED14, RBM20, ASH1L, ATRX, NAP1L1, RBM33, PAPSS1, RBMY1A1, POLR2B, NSD1, MYC, OGG1, MACROH2A1, TLK1, RBM6, BCL11A, NCOA3, EIF2S1, MYSM1, METTL16, GAPDH, SNRPC, LARP6, PIWIL4, TET2, MCM7, RAG2, METTL24, L3MBTL4, ATAD2, KDM3A, ZC3H4, ZNF217, ALKBH6, GLYR1, RBMXL1, HIRA, CDK7, PRDM11, SCML4, CHD7, HDAC11, SIN3A, HDAC7, EPHB1, KDM2A, SETD4, MEN1, SMC1A, IWS1, DOT1L, PHC3, LCP2, ZC3H6, SIRT3, SSB, QKI, RBM46, FTO, KAT6B, ZC3H18, CSTL1, RO60, ZC3H13, CARHSP1, SNRPF, MBD2, PRMT6, PHF12, TRIM27, FBXO17, MED27, SAMD9, RBM15B, AIRE, FBXL19, FANCD2, ATM, RBMS1, EZH2, PCMT1, FBXW9, PUM3, JMJD7, RBMS2, CTBP1, SNRPD3, CSKMT, ZCCHC14, SNRPD2, MED25, JMJD4, DICER1, CARM1, CDK18, HMGN3, RBM5, PABPN1L, HNRNPR, PLOD1, PCBP2, CDK2, MTF2, ANKHD1-EIF4EBP3, BRD3, SMARCD1, RBM23, BRWD1, JADE3, PRDM7, EIF4H, HMGN1, HNRNPA3, PHRF1, MED29, CHD8, NAA38, TMT1A, ALKBH7, NUP42, ARAP3, GTF3C4, DPF1, ANKS4B, SF3A1, RBM25, HNRNPAB, MED28, CHEK2, METTL14, ESCO1, UBN1, ZC3HAV1, PPIE, NCOR1, RNF113A, KDM2B, ING4, UBR7, KIN, KDM4C, ING3, PHF10, PHF21A, TAF1, IGF2BP2, KDM4B, CDK12, CCNO, HAT1, PRDM2, CDY2B, KAT7, SASH1, MED13L, RBMX2, CDYL2, SMARCD3, NTHL1, CUL9, SUV39H2, SMC6, SASH3, DGCR8, LARP1, CIRBP, PHYH, MED21, NONO, IGF2BP1, ALKBH5, PPRC1, METTL21C, PPFIA4, CPEB1, BCL7B, SMARCB1, EIF3B, MTA2, BRD1, BAZ1A, RBPMS2, HJURP, RC3H1, CHERP, FBXO11, RCAN2, EEF1AKMT3, BCL7C, ZCCHC17, ZC3H12C, LSM1, SMARCA5, HDAC2, REN, PJA2, TNKS, CNKSR1, WDR82, XRCC6, EPC1, EPHA8, EEF1AKMT2, RCOR3, USP22, TEP1, NOVA1, MBTD1, CDK8, TOE1, PRDM12, SRRM1, NCOA1, GTF2F1, HNRNPM, HNRNPH3, RCOR1, CXXC1, TARBP2, ZC3H7B, RBM24, TLK2, LARP4, TRMT44, YTHDF1, MECOM, NUFIP1, CTCFL, ELAVL1, BRD4, CUL1, PHF3, USP16, PCBP3, PRDM8, HMGN2, GTF2B, YBX1, HELLS, MED9, NSD3, ENOX1, USP21, MTA3, ZMYND11, RALYL, MED7, PABPN1, BICC1, SMC4, ARID4A, TDRD7, H3-3A, RCOR2, AGO3, SGMS1, MBNL1, KDM8, KAT5, CHD3, PARP14, HMGN4, ASF1A, HMGB2, H1-7, HMGB3, DAZL, HDAC3, SMYD1, BCL7A, METTL3, CPSF7, SMYD3, RPS6KA5, DNMT3A, CBX7, MED23, MED4, PUM2, SGF29, EHMT1, SMYD2, KMT2B, NAP1L2, METTL2A, SETD2, JMJD8, SIRT2, TDRKH, LSM10, MCM4, MED18, NEK6, PHF1, RBM4, RBM44, CUL7, TP73, RNF2, RALY, RBM27, DPPA5, RPS3, YTHDF3, HDAC1, AGO2, CTBP2, PABPC3, TAF3, CUL5, HMGB4, PUF60, CUL4A, RAI1, RBM34, HNRNPH2, G3BP1, KDM6A, YTHDC1, SETD3, EGLN3, PHF23, KHSRP, SPEN, MSI2, CSTF2T, BRD9, METTL25, CHD1, METTL4, SP140, RAVER1, BOLL, RBM42, HNRNPLL, MBD3L1, TMLHE, PRMT8, PPFIA3, TRMT2A, CHD4, SP100, PRDM10, PHC1, ANP32E, ATF2, CUL2, L3MBTL2, SF3B4, MED31, MBNL3, PHF7, CPSF4, PADI2, RPH3A, TAF1L, STIM1, NCOA2, MEX3C, SRBD1, RBMXL2, INTS12, XRCC5, PRMT2, SIRT6, BAZ2A, UNK, ZGPAT, H3-3B, KHDRBS1, ZNF638, ACO1, EPHA5, P3H1, PHYHD1, KMT2C, AGO1, SAFB2, EPHA2, GTF3A, CASKIN1, ALKBH3, MED8, METTL21A, TDG, SNRNP70, RAD54L, ZFP36L2, DHX57, KMT5A, SUPT7L, PARN, TTC14, ERCC5, TERT, EWSR1, ASXL2, MED6, UPF3B, ZBTB4, ZC3H3, KDM4A, PADI6, NSD2, DGKQ, SCML2, ZCWPW1, CBX2, FBXO44, THUMPD3, BRD8, MBD6, PHF20, TRNAU1AP, TNRC6A, METTL18, SP140L, ZC3H12A, NTMT2, SMYD4, RBM8A, SAMD13, PRKCD, SMYD5, WRN, TARDBP, DPF3, JADE1, PARP1, NAB2, RBMY1B, SETD7, TRIM66, TRIM33, P4HTM, PRKAA1, ZC3H15, MOV10L1, KMT2A, PHF5A, CDY1, RAD54L2, PIWIL2, EPHB4, JMJD6, EIF3G, SIRT4, DNMT3L, CHD9, KAT2B, SNRPN, SCMH1, FXR2, ASXL3, PRPF3, PYGO1, FKBP5, TIPARP, SAMD5, MEX3B, P3H3, SUZ12, KANSL1, CHAF1B, HDGFL2, TIAL1, METTL2B, CREBBP, KDM4D, CBX8, TAF15, SAMD10, NIFK, KRR1, HSP90AB1, FUBP3, MED20, DAZ1, EED, METTL13, SMARCA4, PRDM1, TDRD6, HR, AURKC, MED13, RPA2, PDCD11, SMARCC1, PPFIA1, MED19, SAMSN1, HNRNPDL, BOP1, KDM5A, EPHA1, PRDM14, HLTF, TDRD5, DHX8, PRDM4, MTA1, EDF1, GADD45A, ATAD2B, RNF40, WDSUB1, CLOCK, ZFP36, RBM11, PUM1, ZFR, PABPC1L, TP53BP1, SETDB1, RC3H2, ATR, PPIL4, KDM3B, G3BP2, KDM7A, EPC2, ARAP2, ATAT1, NOVA2, AURKB, ING1, SRCAP, MED16, RBM22, DPY30, SMC5, SYNJ2, RFTN1, HNRNPA1, RBM12B, SMC3, CHRAC1, PCGF3, BAZ2B, MED30, MED17, CIITA, RBBP5, PTBP1, EP400, ELAVL4, H2AZ1, ASZ1, SETD1A, ESCO2, MTHFSD, U2AF2, INO80, FUS, HSPA8, SUPT16H, METTL15, UBE2B, HIF1AN, RPA1, TTF2, SHANK1, SUV39H1, EPHA3, RIOX1, ANKS1A, LIN28B, METTL22, ING2, SNRPB2, RBM14, HNRNPA0, SMARCAL1, REST, NCOR2, DLC1, ANKRD17, MED26, MBD4, SETMAR, HNRNPA1L2, ENOX2, ZFP36L1, MCM2, MORF4L1, TDRD10, E2F6, TONSL, RBM39, MCTS1, SMC2, LARP1B, EZH1, DIMT1, RDM1, TCF19, NUCLEOLIN, UPF1, ERCC6L, ELAVL3, TMEM63A, RBMS3, CNKSR3, IDH1, PCGF1, HDGF, RBM12, METTL1, ARID4B, HINFP, TMT1B, ZMAT5, MBD3L2, KAT2A, RIOX2, SETDB2, AKAP1, MBD5, PIWIL3, PAXIP1, MLLT6
Column: 13046_2023_2828_MOESM2_ESM.xlsx-A673_in_vitro-id; 13046_2023_2828_MOESM2_ESM.xlsx-A673_in_vivo-id; 13046_2023_2828_MOESM2_ESM.xlsx-SKNMC_in_vitro-id; 13046_2023_2828_MOESM2_ESM.xlsx-SKNMC_in_vivo-id
Caption: CRISPR-Cas9 screening was performed as described previously [1**2**]  Additional file 2

Genes (41): RPA2, SNRNP70, MED30, LSM2, PABPC1, XRCC5, LSM11, CDK9, VIRMA, DKC1, SNRPF, TONSL, SSRP1, MCM7, MYC, RPA3, SUPT16H, RNPS1, MED8, MCM6, SNRPD1, HCFC1, EIF3B, NIP7, MCM2, SART3, MED11, WDR5, XRCC6, DHX8, DNAJC17, UBE2I, SF1, ZMAT5, PCBP2, RBBP4, ORC1, SMC3, KIN, RBM14, PABPN1
Column: 13046_2023_2828_MOESM5_ESM.xlsx-Sheet1-AURKB
Caption: in vivo, we performed in vivo CRISPR knockout screening. A total of 319 and 8**5**  Additional file 5

Genes (5): HSP90AA1, VIRMA, NFKBIA, STAT3, PSMD14
Column: 13046_2023_2828_MOESM4_ESM.xlsx-qPCR_primers-Gene
Caption: transfecting the plasmids with packaging vectors (psPAX and pMD2.G) and PEI MAX solution (Polysciences, #2**4**)  Additional file 4

Genes (1098): CHEK2, MEN1, DAXX, SNRPD2, TCEA1, THUMPD2, MARCHF5, CDY2A, DUS3L, H2AX, SUZ12, TCF19, ARAP1, YTHDC1, L3MBTL2, HNRNPDL, ZCCHC14, MED31, TDRD1, NUP42, BPTF, INPPL1, TDRD6, ALKBH5, SMARCD1, TRMT44, METTL21C, PHF12, FXR2, DPF2, SFMBT2, PBRM1, MTA1, PHF2, G2E3, ZMYND11, LARP6, NAP1L2, SMARCD2, SAMD12, ZBTB38, RNF20, SIN3A, RAP1A, TOE1, MTA2, LSM4, POLR2G, ZC3H14, TAF1, BCL11B, BRCA2, YBX2, ATAT1, KDM6B, RBM25, SETD3, TLK2, IGF2BP2, HDGFL1, ALKBH1, MED8, NCOA3, CTBP2, EGLN2, SETD1B, MARF1, GTF2F1, TRIM27, KDM4A, RNF40, HSP90AA1, DAZL, PUM2, ARID1B, USP51, ZBTB33, LENG9, BCL7C, RBM12B, RBM41, IPO4, HDAC8, SAFB2, DND1, CNKSR3, PRDM7, DMAP1, LSM5, SF3A1, SAMD3, ATF7IP, NEK6, RBM47, KDM2A, CPEB4, BRDT, THUMPD1, SGMS1, LSM6, SNRPD3, E2F6, DAZAP1, HNRNPC, CABIN1, TET3, MED30, ELP4, ZCWPW1, SMARCC1, UTY, DPY30, SFMBT1, RBM7, SMC3, PRDM1, ZC3H13, ZRANB2, PARP2, SS18, ALKBH6, METTL2B, TDRD9, RPA2, ZC3H3, RRP7A, SIRT2, SIRT1, PHRF1, MYEF2, ZCRB1, MED7, PABPC4, EP300, PIWIL1, RBM19, ZC3HAV1, NAB2, ARID4B, RBM5, ANP32E, NTMT2, GADD45A, FANCD2, GRSF1, SP110, MBD1, MCM3AP, ZMAT5, TET1, NSD3, DGKH, PADI2, RBM42, USP17L5, RNPC3, ING2, PPIE, CHAF1B, FKBP5, KMT2E, ZBTB4, RBMXL2, METTL3, NSD1, PABPC5, FBXW9, TCF20, METTL1, TDRD3, RBM15B, METTL17, MBNL1, SAMSN1, TTC14, BAZ1B, AURKC, SAMD7, FKBP1A, RAP1B, TTF2, HMGN2, PABPC3, SIRT3, RC3H1, HMGN4, SAFB, WTAP, RBMY1J, PRDM9, ZNF217, SMC4, PPARGC1A, NUCLEOLIN, FKBP2, UHMK1, PABPC1, OGFOD1, TARBP2, KDM4E, TNKS2, SNRNP70, CARHSP1, MED11, FMR1, CUL7, HMGA2, CCNO, MTF2, BRD1, MED20, ZC3H7B, SETD1A, ZMYND8, HNRNPL, EIF4H, CBX1, DIDO1, KIF24, ERCC5, ASXL2, HDAC9, RBM17, ARID2, HDGFL3, UBN1, P3H2, CHD4, SASH1, SMARCA5, YTHDF3, CTBP1, UNK, PRDM11, SMARCA2, PTBP2, PRDM14, FUS, SMARCD3, NPM3, ZFR, KMT5A, HNRNPA1, RPA1, DOT1L, PYGO2, TRIM66, CUL4B, FBXO17, RFTN1, HMGN1, NSUN6, RBM46, CHAF1A, ZC3H15, RBM33, PHF1, SMC5, CXXC1, MCM6, JADE1, SMYD5, TMT1B, UPF3B, EMSY, MATR3, WDR5, L3MBTL3, TLK1, TDRKH, DLC1, FBXO11, ANKRD17, L3MBTL4, LRSAM1, RAVER1, TDRD12, ZC3H7A, ENOX1, ING4, MED10, MED9, CSTL1, NCOA6, CENPA, KAT2A, SIRT7, RNF17, BRD7, ZC3H12A, KDM1B, SGF29, MED25, YY1, RIOX2, PRDM4, VPS72, UBR7, KAT5, PHF20, EDF1, BRD4, CHRAC1, HSPA8, KRR1, LSM7, RBM23, RBMXL3, TDRD10, PHF21A, SUV39H2, TLR2, TDRD7, YTHDF2, HMGB2, PPFIA1, RBM24, ZRSR2, CPEB2, HNRNPM, DIMT1, HTATSF1, SMUG1, ALKBH3, SUV39H1, RALY, METTL25B, MYC, EPHA2, KDM7A, HNRNPH2, EPHA7, RBM3, HDAC1, RBM12, MCM7, SRBD1, CHD3, RBBP7, METTL22, ING3, APTX, PSPC1, PRMT8, RAD51, PIWIL3, TAF1L, PWWP2B, EEF1AKMT3, CDK2, PHF23, HDGFL2, RAD54B, JADE2, MED26, METTL15, CUL4A, YTHDC2, SETDB2, NAP1L1, TRNAU1AP, HNRNPA2B1, SRRM2, FUBP3, ZFP36L1, RBMY1B, SPEN, SFPQ, PPFIA4, RING1, SET, CDK8, RNF2, BBOX1, HMGN3, EZH1, HNRNPR, VCPKMT, SNRNP35, CBX7, U2AF2, BRD10, PRKDC, SETDB1, ESCO2, TP73, RAG2, PABPC1L2A, KMT5B, RBM6, HMGB3, SETD2, NAP1L4, MBNL3, PARP10, PIWIL4, KDM3A, METTL4, HDAC6, PRMT6, CDYL, KAT7, PHF7, PHF10, ASH1L, TNRC6A, CBX5, MPHOSPH8, SAMD9, RBMS1, HDAC4, HNRNPH1, SMARCAL1, YTHDF1, TUT1, LARP1B, SMYD1, IGF2BP3, HELZ, SMARCE1, METTL6, ASXL3, MKRN1, UNKL, DGKQ, ASCC1, PARN, SAMD14, ENOX2, RBM11, CPSF4, TRDMT1, SAMD13, EPHB4, DNMT3B, MBD3, INO80, TONSL, RBM26, HDAC11, PRDM8, DDX43, DPF3, KDM4B, NASP, GLYR1, UBE2B, H1-6, MYSM1, UHRF1, ZC3H18, EPC2, TEP1, UPF1, PAF1, SAMHD1, ZC3H4, NCOR1, CSTF2, PHF13, HNRNPH3, METTL13, NTMT1, NOL8, RBM4B, PCGF6, SCMH1, ERCC6L, BCL7B, CPSF4L, NUFIP1, EPHB3, RBM39, BTAF1, DROSHA, RCOR1, SAMD10, STIM2, PPFIBP1, ELAVL1, PABPC1L, ZCWPW2, ERCC6, RBM8A, STIM1, BRD9, ZNF74, EPHA4, MED21, MBD4, MSI1, ANKS3, ATAD2, PUM3, PRDM15, TRMT1, PAK1, NTHL1, PRDM5, METTL9, CPSF6, SAMD4A, PHC1, PAPSS2, HDAC5, AGO3, RSF1, BAZ1A, SATB1, PRMT5, PPP1R9A, TIAL1, PRKAA1, RBMXL1, PHC3, EIF3B, IREB2, NCOA2, PHF20L1, METTL16, UBN2, MEX3C, BRCA1, AFF4, ZCCHC17, P4HTM, ATR, PRDM12, EZH2, H1-8, ASXL1, RBMY1D, TET2, RDM1, HDAC10, SIRT4, CHD5, GAPDH, RBM38, HNRNPK, BRD3, RBM10, AURKA, NIFK, PCBP3, XRCC5, XRCC6, EPHB2, SP140, PHYH, AURKB, LARP1, AFF1, PRDM2, POLE3, PPFIA3, MLLT10, RPS6KA3, LSM3, PHF19, H3-3A, SNRPD1, RAI1, CNOT4, RPH3A, ATRX, KDM5A, NPM1, SAMD9L, SNRPE, PRKCD, CECR2, FBXO44, ARID1A, ESCO1, DPF1, EPHA1, SAMD5, RPS6KA5, HMGA1, LBR, SF1, H1-7, MED1, BRD2, SIRT5, SMARCA1, HNRNPCL1, RBPMS, HNRNPF, PHF5A, ING1, CDK13, PCBP2, CHD9, WDR11, CTCFL, ZC3H8, MED16, RBBP5, MED13, RNF113B, ASH2L, CDY1, PJA2, H2AZ1, KDM5D, USH1G, THUMPD3, TRA2B, H2AB3, TRIM33, PHF21B, PCBP4, KDM5B, ZFR2, RBM4, MACROH2A1, FBXW7, U2AF1, CHD1L, METTL14, PPIL4, RNPS1, EP400, EED, BCL11A, HJURP, CPSF7, ZFP36, PLOD1, PRMT1, PCBP1, SETD5, KHDRBS1, NSD2, EIF4B, PHF8, PADI4, BACC1, CUL2, MED17, DZIP3, PRMT3, KDM1A, ANKS6, GADD45B, DHX8, G3BP2, DNMT1, JADE3, AGO2, JMJD7-PLA2G4B, PRKAA2, PHC2, ARAP3, PTBP1, JARID2, KIN, CLOCK, ANKS1B, BRWD3, KMT2C, POLDIP3, DDX53, ASZ1, SAMD4B, IDH1, JMJD7, ANKHD1-EIF4EBP3, RBM45, CHERP, FXR1, NPM2, PHF11, CDK7, CHD2, AKAP1, RO60, ARID4A, RBM43, RAD54L2, PRDM10, PDCD11, ACIN1, TARDBP, MBD3L2, ETFBKMT, EPHA5, SSB, HIF1AN, SP100, USP21, RBM34, IGF2BP1, BOLL, WDSUB1, EWSR1, PPARGC1B, ALKBH8, KHDRBS2, BAZ2A, TMLHE, SMC1B, ELAVL4, MBTD1, PHIP, MCM2, DGCR8, PPFIA2, GTF3C4, IDH2, PUF60, MTHFSD, SMC6, KDM4D, NOVA2, SCML2, CUL9, BRPF1, PHF14, RBM27, SNRPB, SMARCB1, SMARCA4, RNF217, KANSL1, CDK18, CUL1, CPEB1, PHF6, DKC1, ZFP36L2, LSM2, FUBP1, SUPT6H, ESRP2, CHD8, YY2, HDGF, LSM10, RBMX2, PRDM16, UBE2E1, EPHA6, FBXL19, SEC23IP, LSM11, LARP7, MECOM, TMEM63A, HNRNPLL, USP16, KDM8, USP27X, CSTF2T, DDHD2, RC3H2, TAF15, TMT1A, SRRM1, NCOA1, CBX2, PRR3, CNKSR2, SETD4, RBMX, MORF4L1, PSIP1, EEF1AKMT2, EIF3G, SMYD3, MED12, UBE2I, EGLN1, HSPBAP1, CCAR1, LARP4, CUL3, RCAN2, PARP1, RPS3, RAD21, PCGF1, GTF2H1, STK31, ARAP2, PNO1, RALYL, CSDC2, MED14, RBM44, METTL5, ING5, MED18, SLBP, TNKS, ATM, MEX3A, KDM5C, NAA38, ZC3H10, PUM1, RBM22, MTA3, SMC2, CHD6, PABPN1L, HELLS, PARP12, PIWIL2, TP63, PRMT2, BMI1, METTL24, PCGF2, KMT5C, EPC1, RBMY1A1, CARM1, HLTF, NCOR2, KDM6A, MSI2, SMYD4, ZNF239, RCOR2, HNRNPD, RAVER2, CDK19, DHX57, ZC3H6, PRMT7, HDAC7, ACTL6B, MEX3D, G3BP1, BOP1, JMJD1C, RIOX1, RBBP4, KMT2B, DGKD, MBNL2, ELP3, SNRPB2, LARP4B, MED15, CIITA, PLOD3, POLR2B, UHRF2, TDG, SART3, METTL21A, H3-3B, RBMS2, GTF2B, SMNDC1, PYGO1, MCTS1, MOV10L1, ACTL6A, CDK9, ZGPAT, PARP14, RBM28, KAT8, MSH6, NEIL1, RBMS3, USP22, SNRPC, ZC3H11A, MED19, KDM2B, CTCF, FTO, ZC3HAV1L, NCBP2, DPPA5, DNAJC17, CDYL2, RBM18, SCML4, BAZ2B, SP140L, PHYHD1, RAD54L, HNRNPAB, SSRP1, ACO1, PRDM13, JMJD6, EPHA3, PLOD2, HSP90AB1, ANKHD1, JMJD4, SETD6, MED13L, METTL18, HIRA, PRPF3, CREBBP, SF3B4, BCL7A, HCFC1, EHMT1, SNRPN, L3MBTL1, SETMAR, SYNCRIP, PADI6, ELAVL3, MED4, CIRBP, MCM4, SRRT, DICER1, P3H1, CBX6, NEIL3, BRMS1, SMYD2, CDK12, HR, SF3B3, BRD8, SMARCAD1, RBM15, BRPF3, EIF2S1, HAT1, NAP1L3, CSKMT, KDM3B, TRMT2A, RBMY1F, HNRNPA0, SNRPF, CBX8, PPRC1, DNMT3A, TIA1, CBX4, KAT6A, CHD7, SMARCC2, MED23, LEMD3, MLLT6, REST, HDAC3, HMGB1, CSDE1, SIN3B, ZNF638, SMC1A, P3H3, TRA2A, KDM4C, HNRNPA3, LSM1, OGG1, NEIL2, RPA3, NOVA1, RNF113A, SAMD8, RBM20, ZC3H12C, TIPARP, MKRN3, SLTM, BRWD1, SIRT6, KHDRBS3, SMN1, QKI, KMT2A, ANKS1A, WRN, PABPN1, SRCAP, ATF2, ZNF408, METTL23, BICC1, DAZ1, HMGB4, KHSRP, TRIM28, ESRP1, KAT6B, TRIM24, A1CF, HNRNPA1L2, SETD7, VIRMA, SNRPA, EHMT2, GTF3A, PNPT1, SHANK1, METTL2A, MKRN2, ELAVL2, ALKBH7, LIN28B, MED6, CDY2B, PCGF5, DNMT3L, SS18L1, ALKBH4, SND1, SCML1, MED22, MECP2, IWS1, TDRD5, SNRPG, HDAC2, MED24, PCGF3, SYNJ1, INTS12, RCOR3, TP53BP1, PADI1, EEF1G, ZC3H12B, CASKIN2, PAPSS1, REN, ASF1A, ORC1, MSL3, MPG, U2AF1L4, JMJD8, MBD5, RBPMS2, KAT2B, MBD2, SAMD11, EPHB1, PAN3, MED27, PRDM6, SASH3, HDLBP, MED29, NIP7, SYNJ2, LCP2, OGT, TAF3, PADI3, CPEB3, PHF3, YBX1, ATAD2B, PPP1R10, AGO1, HINFP, SUPT7L, PCMT1, EPHA8, CASKIN1, MEX3B, PPFIBP2, MBD3L1, ASF1B, NONO, METTL25, ANKS4B, ALKBH2, CHD1, SUPT16H, CUL5, MUTYH, WDR82, STARD13, RBM14, SHPRH, MED12L, EGLN3, PAXIP1, CBX3, AIRE, UBE2A, CNKSR1, BFAR, TERT, MBD6, MED28
Column: 13046_2023_2828_MOESM1_ESM.xlsx-A673_in_vitro-Gene; 13046_2023_2828_MOESM1_ESM.xlsx-A673_in_vivo-Gene; 13046_2023_2828_MOESM1_ESM.xlsx-SKNMC_in_vitro-Gene; 13046_2023_2828_MOESM1_ESM.xlsx-SKNMC_in_vivo-Gene
Caption: CRISPR-Cas9 screening was performed as described previously [**1**]  Additional file 1

Paper: PMC10537923
